Paper: PMC12611787 (part 5 of 14)
Source: Rummagene, which extracts columns of genes from supplementary tables. Genes are given as human symbols even where the study used another organism, and not in the table's order.

Column: 41587_2024_2512_MOESM4_ESM.xlsx-B2_signaling-external_gene_name
Genes (1277): ABCC1, ABCC4, ABL1, ABL2, ACACA, ACACB, ACER1, ACER2, ACOX1, ACOX3, ACTG1, ACVR1, ACVR1B, ACVR1C, ACVR2A, ACVR2B, ADAM17, ADCY10, ADCY2, ADCY3, ADCY4, ADCY5, ADCY6, ADCY7, ADCY9, ADCYAP1R1, ADIPOQ, ADIPOR1, ADIPOR2, ADORA1, ADORA2A, ADORA2B, ADRA1A, ADRA1B, ADRA1D, ADRA2A, ADRA2B, ADRA2C, ADRB1, ADRB2, ADRB3, AFP, AGAP2, AGTR1, AKT1S1, AKT2, AKT3, ALDOA, AMHR2, ANGPT1, ANGPT2, ANGPT4, APBB1IP, APC, APC2, APH1A, APH1B, ARAF, ARAP3, AREG, ARF6, ASAH1, ASAH2, ATG12, ATP1A1, ATP1A2, ATP1A3, ATP1A4, ATP1B1, ATP1B2, ATP1B3, ATP1B4, ATP2A1, ATP2A2, ATP2A3, ATP2B1, ATP2B2, ATP2B3, ATP2B4, AVPR1A, AVPR1B, AXIN1, AXIN2, BAD, BAG4, BAMBI, BAX, BBC3, BCAR1, BCL2, BCL2A1, BCL2L1, BCL2L11, BDKRB1, BDKRB2, BDNF, BID, BIRC3, BIRC5, BLNK, BMP4, BMP5, BMP6, BMP8A, BMP8B, BMPR1B, BMPR2, BNIP3, BPNT2, BRAF, BRAP, BTC, CAB39, CAB39L, CACNA1A, CACNA1B, CACNA1C, CACNA1D, CACNA1E, CACNA1F, CACNA1G, CACNA1H, CACNA1I, CACNA1S, CACNA2D1, CACNA2D2, CACNA2D3, CACNA2D4, CACNB1, CACNB2, CACNB3, CACNB4, CACNG1, CACNG2, CACNG3, CACNG4, CACNG5, CACNG6, CACNG7, CACNG8, CACYBP, CALM1, CALM2, CALM3, CALML3, CALML5, CALML6, CAMK2B, CAMK2D, CAMK2G, CAMKK1, CAMKK2, CASP10, CASP3, CASP7, CASP8, CASP9, CBLB, CBLC, CCKAR, CCKBR, CCL13, CCL19, CCL2, CCL20, CCL21, CCL4, CCL4L2, CCL7, CCN2, CCNA1, CCNA2, CCNB2, CCNB3, CCND2, CCND3, CCNE2, CCNG2, CD14, CD19, CD38, CDC25B, CDC37, CDC42, CDH1, CDIPT, CDK4, CDK6, CDKN1B, CDS1, CDS2, CER1, CERS1, CFTR, CHAD, CHRD, CHRFAM7A, CHRM1, CHRM2, CHRM3, CHRM5, CHRNA7, CLCF1, CNGA1, CNGA2, CNGA3, CNGA4, CNGB1, CNGB3, CNR1, CNTF, CNTFR, COL11A1, COL11A2, COL1A1, COL1A2, COL24A1, COL27A1, COL2A1, COL3A1, COL4A1, COL4A2, COL4A3, COL4A4, COL4A5, COL4A6, COL5A1, COL5A2, COL5A3, COL6A1, COL6A2, COL6A3, COL6A5, COL6A6, COMP, CPT1A, CPT1B, CPT1C, CRB1, CRB2, CRK, CRKL, CRLF2, CSF1, CSF1R, CSF2, CSF2RB, CSF3R, CSH1, CSH2, CSNK1A1, CSNK1A1L, CSNK1D, CSNK1E, CSNK1G1, CSNK1G2, CSNK1G3, CSNK2A2, CTF1, CTNNA1, CTNNA2, CTNNA3, CTNND1, CTSD, CUL1, CUL2, CXCL1, CXCL10, CXCL12, CXCL2, CXCL3, CXCL5, CXCL8, CYBB, CYSLTR1, CYSLTR2, DAAM1, DAAM2, DCN, DDIT4, DEGS1, DEGS2, DGKA, DGKB, DGKD, DGKE, DGKG, DGKH, DGKI, DGKK, DGKZ, DHH, DKK1, DKK2, DKK4, DLG1, DLG2, DLG3, DLG4, DLL1, DLL3, DLL4, DNM1L, DOCK4, DRD1, DRD2, DRD5, DTX3, DTX4, DUSP1, DUSP10, DUSP16, DUSP2, DUSP3, DUSP4, DUSP5, DUSP6, DUSP7, DUSP8, DUSP9, DVL3, EDNRA, EDNRB, EEF2, EEF2K, EFNA1, EFNA2, EFNA3, EFNA4, EFNA5, EGF, EGFR, EGLN3, EIF4B, EIF4E, EIF4E1B, EIF4E2, EIF4EBP1, ELAVL1, ELOB, ELOC, ENO2, ENO3, EPHA2, EPO, EPOR, ERBB2, ERBB3, ERBB4, EREG, EXOC2, F2R, F2RL3, FADD, FARP2, FAS, FASLG, FASN, FBP1, FBP2, FBXO25, FBXO32, FBXW11, FCER1A, FCER1G, FFAR2, FGF1, FGF10, FGF11, FGF12, FGF13, FGF14, FGF16, FGF17, FGF18, FGF19, FGF20, FGF21, FGF22, FGF23, FGF3, FGF4, FGF5, FGF6, FGF7, FGF8, FGF9, FGFR1, FGFR2, FGFR3, FGFR4, FLNB, FLNC, FLT1, FLT4, FPR1, FRAT1, FRAT2, FRMD1, FRMD6, FSHB, FST, FXYD1, FXYD2, FYB1, FYN, FZD10, FZD3, FZD5, FZD7, FZD8, FZD9, G6PC1, G6PC2, G6PC3, GAB1, GAB2, GABARAP, GABARAPL1, GABARAPL2, GABBR1, GABBR2, GAPDH, GAS1, GDF5, GDF6, GDF7, GH1, GH2, GHR, GHRL, GHSR, GIPR, GLP1R, GNA11, GNA12, GNA13, GNA14, GNA15, GNAI1, GNAI2, GNAI3, GNAL, GNAO1, GNAQ, GNAS, GNB1, GNB2, GNB3, GNB4, GNB5, GNG10, GNG11, GNG12, GNG13, GNG2, GNG3, GNG4, GNG5, GNG7, GNG8, GNGT1, GNGT2, GPC4, GPR119, GRB2, GRIA1, GRIA2, GRIA3, GRIA4, GRIN1, GRIN2A, GRIN2B, GRIN2C, GRIN2D, GRIN3A, GRIN3B, GRM1, GRM5, GRPR, GSK3B, GUCY1A1, GUCY1A2, GUCY1B1, GYS1, GYS2, HBEGF, HCAR1, HCAR2, HCAR3, HCN2, HCN4, HGF, HHIP, HK1, HK2, HK3, HKDC1, HMGCR, HOMER1, HOMER2, HOMER3, HRAS, HRH1, HRH2, HSP90AA1, HSP90AB1, HSP90B1, HSPA1A, HSPA1B, HSPA1L, HSPA2, HSPA6, HSPA8, HSPB1, HTR1A, HTR1B, HTR1D, HTR1E, HTR1F, HTR2A, HTR2B, HTR2C, HTR4, HTR6, HTR7, IBSP, IFNA1, IFNA10, IFNA13, IFNA14, IFNA16, IFNA17, IFNA2, IFNA21, IFNA4, IFNA5, IFNA6, IFNA7, IFNA8, IFNAR1, IFNAR2, IFNB1, IFNE, IFNG, IFNGR1, IFNGR2, IFNK, IFNL1, IFNL2, IFNL3, IFNLR1, IFNW1, IGF1, IGF1R, IHH, IL10RA, IL10RB, IL11, IL11RA, IL12A, IL12B, IL12RB1, IL12RB2, IL13, IL13RA1, IL13RA2, IL15, IL15RA, IL19, IL1A, IL1R1, IL1R2, IL2, IL20, IL20RA, IL20RB, IL21, IL21R, IL22, IL22RA1, IL22RA2, IL23A, IL23R, IL24, IL26, IL2RA, IL2RB, IL2RG, IL3, IL3RA, IL4, IL4R, IL5RA, IL6R, IL6ST, IL7, IL7R, IL9, IL9R, IMPA1, IMPA2, INHBA, INHBB, INHBC, INHBE, INPP1, INPP4A, INPP4B, INPP5A, INPP5B, INPP5D, INPP5E, INPP5J, INPP5K, INPPL1, INSR, IP6K1, IP6K2, IP6K3, IPMK, IPPK, IRAG1, IRAK4, IRS1, IRS2, IRS4, ITGA1, ITGA10, ITGA11, ITGA2, ITGA2B, ITGA3, ITGA4, ITGA5, ITGA6, ITGA7, ITGA8, ITGA9, ITGAL, ITGAM, ITGAV, ITGB1, ITGB3, ITGB4, ITGB5, ITGB6, ITGB7, ITGB8, ITPK1, ITPKA, ITPKB, ITPKC, ITPR1, ITPR2, ITPR3, JAG1, JAG2, JAK1, JAK3, JMJD7-PLA2G4B, KCNJ8, KCNMA1, KCNMB1, KCNMB2, KCNMB3, KCNMB4, KCNU1, KDR, KITLG, KRIT1, KSR1, KSR2, LAMA1, LAMA2, LAMA3, LAMA4, LAMA5, LAMB1, LAMB2, LAMB3, LAMB4, LAMC1, LAMC2, LAMC3, LAMTOR3, LAT, LATS1, LATS2, LBP, LCK, LCP2, LDHA, LEFTY1, LEFTY2, LEP, LEPR, LFNG, LHCGR, LIFR, LIPE, LLGL1, LLGL2, LPAR1, LPAR2, LPAR3, LPAR4, LPAR6, LRP2, LRP5, LTA, LTB, LTB4R2, LTBP1, LTBR, LY96, LYN, MAGI1, MAGI2, MAGI3, MAP2K1, MAP2K2, MAP2K3, MAP2K4, MAP2K6, MAP2K7, MAP3K1, MAP3K11, MAP3K14, MAP3K2, MAP3K3, MAP3K4, MAP3K5, MAP3K6, MAP3K8, MAP4K1, MAP4K2, MAP4K3, MAP4K4, MAPK12, MAPK13, MAPK7, MAPK8IP2, MAPK8IP3, MAPKAPK2, MAPKAPK3, MAPKAPK5, MAPT, MC2R, MCL1, MET, MFNG, MKNK1, MKNK2, MLKL, MLST8, MLYCD, MMP3, MMP7, MMP9, MOB1A, MOB1B, MOS, MRAS, MS4A2, MTCP1, MTM1, MTMR1, MTMR14, MTMR2, MTMR3, MTMR4, MTMR6, MTMR7, MTMR8, MTOR, MYH7, MYL9, MYLK, MYLK2, MYLK3, MYLK4, NBL1, NCK1, NCK2, NCSTN, NF1, NF2, NGF, NGFR, NKD1, NKD2, NLK, NOG, NOS2, NOS3, NOTCH4, NOX1, NOX3, NPPA, NPPB, NPR1, NPR2, NPY, NPY1R, NRAS, NRG2, NRG3, NRG4, NSMAF, NTF3, NTF4, NTRK2, NTSR1, NUMB, NUMBL, OCRL, OR10A6, OR10G2, OR10X1, OR11H12, OR11H2, OR13A1, OR1D5, OR2S2, OR4C13, OR4C45, OR4D2, OR4E1, OR51B2, OR51G1, OR52B2, OR52E5, OR5M1, OR5M11, OR6J1, OR6Q1, OR8G5, OR9A4, ORAI1, ORAI2, ORAI3, OSM, OSMR, OXTR, P2RX1, P2RX2, P2RX3, P2RX4, P2RX5, P2RX6, P2RX7, P2RY1, PAK1, PAK3, PAK4, PAK5, PAK6, PALS1, PARD3, PARD6A, PARD6B, PARD6G, PATJ, PCK1, PCK2, PDE1A, PDE1B, PDE1C, PDE2A, PDE3A, PDE3B, PDE4A, PDE4B, PDE4C, PDE4D, PDE5A, PDGFA, PDGFB, PDGFC, PDGFD, PDGFRA, PDGFRB, PDHA1, PDHA2, PDHB, PDK1, PDPK1, PFKFB1, PFKFB2, PFKFB3, PFKFB4, PFKL, PFKM, PFKP, PFN1, PFN2, PFN3, PFN4, PGAM5, PGF, PGK1, PHKA1, PHKA2, PHKB, PHKG1, PHKG2, PHLPP1, PHLPP2, PI4K2A, PI4K2B, PI4KA, PI4KB, PIK3AP1, PIK3C2A, PIK3C2B, PIK3C2G, PIK3C3, PIK3CA, PIK3CB, PIK3CD, PIK3CG, PIK3R1, PIK3R2, PIK3R3, PIK3R5, PIKFYVE, PIP4K2A, PIP4K2B, PIP4K2C, PIP4P1, PIP4P2, PIP5K1A, PIP5K1B, PIP5K1C, PKN2, PKN3, PLA1A, PLA2G12A, PLA2G12B, PLA2G2A, PLA2G2C, PLA2G2D, PLA2G2E, PLA2G2F, PLA2G3, PLA2G4A, PLA2G4C, PLA2G4D, PLA2G4E, PLA2G4F, PLA2G5, PLA2G6, PLAAT3, PLAU, PLCB1, PLCB2, PLCB3, PLCB4, PLCD1, PLCD3, PLCD4, PLCE1, PLCG1, PLCG2, PLCZ1, PLD1, PLD2, PLK1, PLK2, PLK3, PLK4, PLN, PORCN, PPIF, PPIP5K1, PPIP5K2, PPM1A, PPM1B, PPP1CA, PPP1CB, PPP1CC, PPP1R12A, PPP1R1B, PPP2CA, PPP2CB, PPP2R1A, PPP2R1B, PPP2R2A, PPP2R2B, PPP2R2C, PPP2R2D, PPP2R3A, PPP2R3B, PPP2R3C, PPP2R5A, PPP2R5C, PPP2R5D, PPP2R5E, PPP3CB, PPP3CC, PPP3R1, PPP3R2, PRICKLE1, PRICKLE2, PRKAB1, PRKAB2, PRKACA, PRKACB, PRKACG, PRKAG1, PRKAG2, PRKAG3, PRKCE, PRKCG, PRKD3, PRKG1, PRKG2, PRL, PRLR, PSEN1, PSEN2, PSENEN, PTAFR, PTCH2, PTCRA, PTGER1, PTGER2, PTGER3, PTGFR, PTGS2, PTK2, PTK2B, PTPN11, PTPN5, PTPN6, PTPN7, PTPRR, RAB10, RAB11B, RAB14, RAB23, RAB2A, RAB5A, RAB5B, RAB5C, RAB8A, RAC1, RAC2, RAC3, RALA, RALB, RALBP1, RALGDS, RAP1A, RAP1B, RAP1GAP, RAPGEF1, RAPGEF2, RAPGEF3, RAPGEF4, RAPGEF5, RAPGEF6, RASA1, RASA2, RASA3, RASA4, RASA4B, RASAL1, RASAL2, RASAL3, RASGRF1, RASGRF2, RASGRP1, RASGRP2, RASGRP3, RASGRP4, RASSF1, RASSF5, RASSF6, RFNG, RGL1, RGL2, RGS14, RGS2, RHEB, RHOA, RICTOR, RIN1, ROCK1, ROCK2, RPS6, RPS6KA1, RPS6KA2, RPS6KA6, RPS6KB1, RPS6KB2, RRAGA, RRAGB, RRAGC, RRAGD, RRAS, RRAS2, RYR1, RYR2, RYR3, S1PR1, S1PR2, S1PR3, S1PR4, S1PR5, SCD, SCD5, SCRIB, SELE, SFRP1, SFRP2, SGK2, SGK3, SGMS1, SGMS2, SGPL1, SGPP1, SGPP2, SH2D2A, SHC1, SHC2, SHC3, SHC4, SIPA1L1, SIPA1L2, SIPA1L3, SKAP1, SKP2, SLC25A31, SLC25A4, SLC25A5, SLC25A6, SLC2A1, SLC2A4, SLC8A1, SLC8A2, SLC8A3, SLC9A1, SMPD1, SMPD2, SMURF1, SMURF2, SOCS1, SOCS2, SOCS3, SOCS4, SOCS5, SOCS7, SOD2, SOS1, SOS2, SOST, SPHK2, SPP1, SPRED1, SPRED2, SPRED3, SPRY1, SPRY2, SPRY4, SPTLC1, SPTLC2, SPTLC3, SSTR1, SSTR2, SSTR5, STAM, STAM2, STIM1, STIM2, STK11, STMN1, STRADA, STRADB, SUCNR1, SYNGAP1, SYNJ1, SYNJ2, TACR1, TACR2, TACR3, TAOK1, TAOK2, TAOK3, TBC1D1, TBK1, TBL1Y, TBXA2R, TCL1A, TCL1B, TEK, TF, TFRC, TGFA, TGFB2, TGFB3, TGFBR1, TGFBR2, THBS1, THBS2, THBS3, THBS4, THEM4, THPO, TIAM1, TICAM2, TIMP1, TLN1, TLN2, TNC, TNFRSF13C, TNFRSF1A, TNFRSF1B, TNFSF10, TNFSF13B, TNFSF14, TNN, TNNC1, TNNC2, TNNI3, TNR, TNXB, TPTEP2-CSNK1E, TRHR, TRPC6, TSC1, TSC2, TSHR, TSLP, TYK2, ULK1, ULK2, ULK3, VANGL1, VANGL2, VASP, VAV1, VAV2, VAV3, VCAM1, VDAC1, VDAC2, VDAC3, VEGFB, VEGFC, VEGFD, VHL, VIPR2, VTN, VWF, WIF1, WNT10A, WNT11, WNT16, WNT2B, WNT3, WNT5B, WNT6, WNT7A, WNT7B, WNT8A, WNT8B, WNT9A, WNT9B, XIAP, YWHAB, YWHAE, YWHAG, YWHAH, YWHAZ, ZAP70

Column: 41587_2024_2512_MOESM4_ESM.xlsx-B3_RNAbind-ensembl_gene_id
Genes (1480): A1CF, AARS1, AARS2, ABCB7, ABCE1, ABCF1, ABCF2, ABHD12, ABITRAM, ACAA1, ACAD9, ACADL, ACADM, ACADS, ACAN, ACLY, ACO1, ACO2, ACOT9, ACSL3, ACTA2, ACTN3, ACTR3, ADAD1, ADAD2, ADARB1, ADARB2, ADAT1, ADD1, ADD3, ADGRV1, ADISSP, AEN, AFG2A, AFG3L2, AGAP1, AGO1, AGO2, AGO3, AGO4, AHCYL1, AHCYL2, AHNAK, AHNAK2, AIMP1, AK4, ALDH2, ALDH6A1, ALG13, ALKBH1, ALKBH5, AMMECR1, AMN, AMT, ANAPC1, ANG, ANGEL1, ANGEL2, ANKRD17, ANLN, ANP32B, ANXA1, ANXA11, ANXA2, ANXA6, ANXA7, AP1B1, AP2A2, AP2M1, API5, APOL2, ARB2A, ARCN1, ARF5, ARFGEF1, ARGLU1, ARHGDIA, ARHGDIB, ARHGEF1, ARHGEF12, ARMCX2, ARPC1B, ARPC3, ARPC4, ARPP19, ASCC1, ATIC, ATOX1, ATP13A1, ATP5F1A, ATP5F1B, ATP5F1C, ATP5ME, ATP5MF, ATP5PB, ATP5PO, ATP6V0A1, ATP6V1A, ATXN1, ATXN1L, ATXN2L, AUH, AZGP1, BAG3, BCL2L2-PABPN1, BCLAF3, BICC1, BIN1, BLVRB, BMS1, BOLA1, BRIX1, BSG, BTF3L4, BYSL, BZW1, BZW2, C11orf58, C11orf68, C11orf98, C12orf43, C1orf35, C1orf52, C2CD5, C2orf68, C5orf24, C9orf78, CA2, CADM1, CALD1, CALR, CANX, CAPG, CAPN5, CAPRIN1, CAPRIN2, CAPZB, CARS1, CASC3, CAVIN1, CAVIN2, CCDC12, CCDC124, CCDC137, CCDC43, CCDC47, CCDC50, CCDC9, CCNL1, CCNT2, CCT2, CCT3, CCT5, CCT6A, CD2BP2, CDC40, CDC42EP4, CDK11B, CDK12, CDK13, CDKN2AIP, CDV3, CELF2, CELF4, CELF5, CELF6, CENATAC, CEP152, CEP192, CFDP1, CFL1, CHERP, CHGA, CHORDC1, CIRBP, CISD1, CISD2, CKAP4, CKAP5, CKMT1A, CLASP1, CLASP2, CLIC1, CLPX, CLTB, CLTC, CMAS, CMSS1, CNDP2, CNN1, CNN3, CNOT1, CNOT6L, CNP, COBL, COIL, COPA, CORO1B, COX4I1, COX6B1, COXFA4, CPEB2, CPEB3, CPEB4, CPSF1, CPSF2, CPSF3, CPSF6, CPSF7, CPT2, CRYAB, CRYZ, CS, CSE1L, CSTB, CSTF1, CSTF2, CSTF2T, CSTF3, CTIF, CTTN, CTU1, CTU2, CWC15, CWC22, CWF19L2, CYB5B, CYB5R3, CYC1, CYCS, CYFIP1, CYTH2, DAP3, DARS1, DAZAP1, DBR1, DCAF13, DCAF7, DCAKD, DCP2, DCPS, DECR1, DENR, DERL2, DES, DGCR8, DHCR24, DHFR, DIMT1, DIS3, DIS3L, DIS3L2, DKC1, DLD, DMAC2, DNAJA1, DNAJB12, DNAJC13, DNAJC17, DNAJC8, DNAJC9, DND1, DNM2, DNTTIP2, DOCK7, DPPA5, DPYSL2, DRG1, DRG2, DROSHA, DSP, DST, DTD2, DUS2, DUS3L, DUSP11, DUT, DYNC1H1, DYNC1I2, DYNC1LI2, EARS2, EBNA1BP2, ECHS1, ECI1, EDC4, EEF1A1, EEF1A2, EEF1B2, EEF1G, EEFSEC, EFHD2, EFL1, EFTUD2, EHD1, EIF1, EIF1AD, EIF1AX, EIF1B, EIF2A, EIF2B1, EIF2B2, EIF2B3, EIF2B4, EIF2B5, EIF2D, EIF2S1, EIF2S2, EIF2S3, EIF3A, EIF3B, EIF3D, EIF3F, EIF3G, EIF3H, EIF3I, EIF3K, EIF3L, EIF3M, EIF4E3, EIF4ENIF1, EIF4G1, EIF4G3, EIF4H, EIF5, EIF5A, EIF5A2, EIF5B, ELAC1, ELAC2, ELAVL2, ELOF1, EMC1, EMD, ENDOG, ENDOU, ENDOV, ENOX1, EPB41L2, EPHB3, EPRS1, EPS15L1, ERAL1, ERGIC1, ERI2, ERI3, ERN1, ERN2, ERP29, ESF1, ESRP1, ESRP2, ESYT1, ETF1, ETFA, ETFB, EXD1, EXD2, EXO1, EXOG, EXOSC1, EXOSC2, EXOSC3, EXOSC4, EXOSC5, EXOSC6, EXOSC7, EXOSC8, EXOSC9, EZR, FABP5, FADS2, FAM120A, FAM120C, FAM133B, FAM193A, FAM32A, FAM50A, FARS2, FARSA, FARSB, FASTKD2, FASTKD4, FASTKD5, FAU, FBLL1, FBN1, FECH, FIP1L1, FKBP15, FKBP3, FMC1-LUC7L2, FNDC3B, FRG1, FYTTD1, G3BP1, GALNT1, GANAB, GAR1, GARS1, GAS2, GATM, GCLM, GCN1, GDI2, GEMIN4, GEMIN5, GFM1, GFM2, GIGYF1, GIGYF2, GLG1, GLUD1, GNE, GNL2, GNL3, GNL3L, GOLPH3L, GOT2, GPATCH1, GPATCH4, GPHN, GPI, GPKOW, GPS1, GRB7, GRN, GRSF1, GRWD1, GTPBP2, GTPBP4, GUF1, HABP4, HADHA, HADHB, HAPLN1, HAUS6, HBS1L, HDLBP, HEATR1, HEATR6, HECA, HECTD1, HENMT1, HEXIM2, HIBADH, HINT1, HIP1, HMCES, HMMR, HNRNPA3, HNRNPDL, HNRNPF, HNRNPH1, HNRNPH2, HNRNPH3, HNRNPL, HNRNPLL, HNRNPM, HNRNPR, HNRNPUL2, HSD17B10, HSD17B4, HSD17B8, HSDL2, HSPA5, HSPA9, HSPBP1, HSPD1, HSPE1, HSPG2, HSPH1, HTATSF1, HYOU1, IARS1, IARS2, IBA57, IBTK, ICE1, ICE2, IDH1, IDH2, IDH3A, IDO1, IFIT1B, IGF2BP1, IGF2BP2, IGF2BP3, IGF2R, IK, IMMT, IMP3, IMP4, IMPDH2, INTS10, INTS3, INTS7, INTS9, IPO5, IPO7, IQGAP1, IREB2, ISG15, ISG20, ISG20L2, ISY1-RAB43, JAKMIP1, JPT1, JPT2, KARS1, KHDC1, KHDC1L, KHDC3L, KHDC4, KHDRBS1, KHDRBS2, KHDRBS3, KHNYN, KIAA0232, KIAA1217, KIF14, KIF1B, KIF1C, KIF20B, KIF5C, KNOP1, KNSTRN, KPNA2, KPNB1, KRI1, KRR1, KRT76, KRT8, KTN1, L1TD1, LACTB2, LAMP1, LARP1B, LARP4, LARP4B, LARP6, LARP7, LASP1, LCP1, LDB3, LENG8, LGALS1, LGALS3, LIN7C, LLPH, LMAN2, LMF2, LONP1, LRP1, LRRC47, LRRC59, LSG1, LSM10, LSM11, LSM14B, LSM3, LSM4, LSM5, LSM8, LTV1, LUC7L, LUC7L3, LUZP1, MACF1, MACO1, MAD1L1, MAGEE1, MAGOH, MAK16, MANF, MAP1B, MAP4, MAP4K5, MAPRE1, MARCKS, MARF1, MARS1, MARS2, MAT1A, MAT2A, MATN1, MBNL1, MBNL3, MCAM, MCAT, MCRIP2, MCTS1, MDH2, MDN1, MEPCE, METAP1, METAP2, METTL1, METTL14, METTL16, MEX3A, MEX3B, MEX3C, MFAP1, MFGE8, MICOS13, MIF, MIF4GD, MKI67, MKRN2, MLEC, MMGT1, MOCS3, MOGS, MPG, MPHOSPH6, MRM1, MRM3, MRPL1, MRPL10, MRPL11, MRPL12, MRPL13, MRPL15, MRPL16, MRPL18, MRPL19, MRPL2, MRPL20, MRPL21, MRPL22, MRPL23, MRPL32, MRPL37, MRPL4, MRPL41, MRPL44, MRPL45, MRPL48, MRPL50, MRPL53, MRPL57, MRPL58, MRPL9, MRPS10, MRPS11, MRPS15, MRPS16, MRPS17, MRPS18C, MRPS2, MRPS23, MRPS25, MRPS27, MRPS30, MRPS31, MRPS35, MRPS5, MRPS6, MRPS7, MRPS9, MRRF, MRTO4, MSI1, MSI2, MSN, MSR1, MT1F, MTBP, MTHFD1L, MTHFD2, MTHFSD, MTIF2, MTIF3, MTPAP, MTRES1, MTRF1, MTRF1L, MTRFR, MVK, MYADM, MYBPC3, MYH10, MYH4, MYH6, MYH9, MYL12A, MYL4, MYL6, MYO18A, MYO5A, MYOF, MYOM1, N4BP1, N4BP2, NACA, NAF1, NANOS2, NANOS3, NCBP1, NCBP3, NCEH1, NCKAP1, NCLN, NDC1, NDRG2, NDRG4, NDUFA10, NDUFA12, NDUFA6, NDUFA7, NDUFA9, NDUFS1, NDUFS3, NDUFV3, NEDD4, NELFCD, NELFE, NEMF, NES, NGRN, NHP2, NIP7, NKAP, NMD3, NME1, NMT1, NNT, NOA1, NOB1, NOC3L, NOCT, NOL10, NOL11, NOL12, NOL7, NOL8, NOL9, NOM1, NOMO1, NOP10, NOP14, NOP16, NOP53, NOP56, NOP58, NOP9, NOSIP, NPM3, NSA2, NSFL1C, NSRP1, NT5DC2, NTNG2, NTPCR, NUCLEOLIN, NUDC, NUDT1, NUDT16, NUDT16L1, NUDT21, NUDT4, NUDT5, NUDT7, NUP155, NUP160, NUP205, NUP210, NUP50, NUP54, NUP85, NUP88, NUP93, NUSAP1, NVL, NXF1, NXF3, OAS1, OAS2, OAS3, OASL, OBSCN, OBSL1, OCIAD1, ODF2, OGDH, OLA1, OOEP, OR11H1, OR12D2, OR12D3, OR13C4, OR13C9, OR1B1, OR1E2, OR1I1, OR1J1, OR1L4, OR1S1, OR2AG1, OR2B6, OR2L8, OR2T11, OR4C16, OR4D1, OR51F1, OR52R1, OR5D13, OR5L1, OR7A10, OR7C2, OR8B3, OR8B4, OR8D2, OR8K3, OR8S1, OR8U3, ORC3, OTUD4, OXCT1, P4HB, PABPC1, PABPC1L, PABPC4, PABPC4L, PABPC5, PABPN1L, PACSIN2, PAFAH1B1, PAIP1, PAIP2, PAIP2B, PAK1IP1, PAN2, PAN3, PAPOLA, PAPOLB, PAPOLG, PARN, PATL1, PATL2, PCED1B, PCF11, PCID2, PCLAF, PCNP, PCP4, PDAP1, PDCD11, PDCD4, PDCD6, PDCD6IP, PDE12, PDIA3, PDIA4, PDIA6, PDK3, PDLIM3, PDXDC1, PEBP1, PECAM1, PELO, PELP1, PGRMC2, PHAX, PHGDH, PICALM, PIGS, PITPNA, PITRM1, PIWIL1, PIWIL2, PIWIL4, PKM, PKP1, PKP2, PLD6, PLEC, PNISR, PNKP, PNLDC1, PNN, PNO1, PNPT1, POGLUT1, POLDIP3, POLL, POLR1A, POLR1E, POLR1F, POLR2E, POLR2G, POLR2J, POLR3H, POLRMT, POP1, POP4, POP5, PPAN, PPFIBP1, PPIA, PPIC, PPID, PPIE, PPIG, PPIL4, PPP1R8, PPP1R9B, PPWD1, PRC1, PRCC, PRDX1, PRDX4, PRDX6, PRKCSH, PRKRA, PRKRIP1, PRORP, PRP4K, PRPF19, PRPF3, PRPF38A, PRPF38B, PRPF4, PRPF40A, PRR3, PRRC2A, PRRC2C, PRSS1, PSAP, PSMA5, PSMD4, PSTK, PTBP1, PTBP2, PTBP3, PTCD1, PTCD2, PTCD3, PTDSS1, PTGES3, PTMS, PTRH2, PUF60, PUM1, PUM2, PUM3, PUS1, PUS10, PUS3, PUS7, PUS7L, PUSL1, PWP1, PYCR2, PYGB, PYGM, PYM1, QARS1, QKI, R3HCC1L, R3HDM1, R3HDM2, RAB11A, RAB2B, RAB6A, RAB7A, RACK1, RAD21, RAD51AP1, RAE1, RALYL, RAMAC, RAN, RANBP1, RANBP10, RANGAP1, RAP1GAP2, RARS1, RAVER1, RAVER2, RBBP6, RBFOX1, RBFOX3, RBM11, RBM12, RBM12B, RBM15, RBM15B, RBM17, RBM18, RBM19, RBM20, RBM22, RBM24, RBM25, RBM26, RBM27, RBM28, RBM3, RBM33, RBM34, RBM38, RBM39, RBM4, RBM41, RBM42, RBM43, RBM44, RBM45, RBM46, RBM47, RBM4B, RBM8A, RBMS1, RBMS2, RBMS3, RBMX, RBMX2, RBMXL2, RBMY1B, RBPMS2, RCC1L, RCC2, RDM1, RDX, RER1, REXO2, REXO5, RFC3, RFTN1, RIDA, RIOK3, RNASE1, RNASE12, RNASE4, RNASE6, RNASE9, RNASEH1, RNASEH2A, RNASEH2B, RNASEK, RNASEL, RNASET2, RNF213, RNF214, RNMT, RNPC3, RNPEP, RNPS1, RPF1, RPF2, RPL10, RPL10A, RPL10L, RPL11, RPL12, RPL13, RPL13A, RPL14, RPL15, RPL17-C18orf32, RPL18, RPL18A, RPL19, RPL21, RPL22, RPL22L1, RPL23, RPL26, RPL27, RPL28, RPL3, RPL30, RPL31, RPL32, RPL34, RPL35, RPL36, RPL36A, RPL37, RPL37A, RPL38, RPL4, RPL5, RPL6, RPL7A, RPL8, RPLP0, RPLP2, RPN1, RPN2, RPP14, RPP21, RPP30, RPP38, RPP40, RPRD1B, RPRD2, RPS10, RPS11, RPS12, RPS13, RPS14, RPS15, RPS15A, RPS17, RPS18, RPS19, RPS2, RPS20, RPS21, RPS23, RPS24, RPS25, RPS26, RPS28, RPS5, RPS7, RPS8, RPS9, RPSA, RPUSD1, RPUSD2, RPUSD3, RPUSD4, RRBP1, RRP1, RRP12, RRP15, RRP36, RRP7A, RRP9, RRS1, RSL1D1, RSL24D1, RSRC2, RTCA, RTCB, RTN4, RTP4, S100A11, SAMD4A, SAMHD1, SARS1, SARS2, SART1, SBDS, SCAF1, SCAF11, SCAF4, SCAF8, SCFD1, SCP2, SCYL1, SDAD1, SDC4, SDE2, SDHA, SDHC, SEC22B, SEC24C, SEC31A, SEC61A1, SEC61B, SEC62, SEC63, SECISBP2, SECISBP2L, SEPSECS, SEPTIN11, SERBP1, SERPINB5, SERPINB8, SERPINH1, SF3A1, SF3A2, SF3A3, SF3B2, SF3B4, SF3B5, SF3B6, SFI1, SFN, SFSWAP, SH3BGRL, SH3KBP1, SHFL, SHMT1, SHMT2, SHOC2, SIDT1, SIDT2, SINHCAF, SLC25A11, SLC25A20, SLC25A3, SLC27A4, SLC2A3, SLC3A2, SLC4A1AP, SLC4A2, SLC75A1, SLFN14, SLIRP, SLPI, SLTM, SLU7, SLX9, SMCHD1, SMG1, SMG5, SMG7, SMOC1, SMU1, SNCG, SNIP1, SNRNP35, SNRNP70, SNRPA, SNRPA1, SNRPB2, SNRPC, SNTB1, SNU13, SNUPN, SOD1, SORL1, SPAG7, SPAG9, SPATS2, SPATS2L, SPCS2, SPECC1L, SPOUT1, SPTAN1, SPTBN1, SRBD1, SREK1, SRFBP1, SRP14, SRP19, SRP54, SRP68, SRP72, SRP9, SRPK1, SRPK2, SRPRA, SRRM1, SRRM2, SRRM3, SRRM4, SRRT, SRSF1, SRSF10, SRSF11, SRSF12, SRSF3, SRSF4, SRSF5, SRSF6, SRSF7, SRSF9, SSBP1, SSR1, SSU72, ST13, STAP1, STAU1, STAU2, STIP1, STOML2, STRAP, STRBP, STXBP5, SUCLG1, SUGP1, SUGP2, SUN1, SURF2, SURF6, SWAP70, SWT1, SYF2, SYNCRIP, SYNPO, SYNPO2, TACO1, TAGLN, TAGLN2, TARBP1, TARBP2, TARS1, TARS2, TATDN2, TBCA, TBL2, TBL3, TCEAL5, TCOF1, TEFM, TELO2, TENT4B, TENT5C, TEX10, TEX19, TEX2, TFIP11, TGM2, THOC1, THOC2, THOC3, THOC5, THOC6, THOC7, THOP1, THUMPD1, THUMPD2, THUMPD3, TIA1, TIAL1, TIMM8B, TIMM9, TJP1, TJP2, TKT, TLR7, TLR8, TMA16, TMA7, TMCO1, TMED10, TMED9, TMEM167A, TMEM209, TMEM214, TMX2, TNPO1, TNPO2, TNPO3, TNRC6B, TNRC6C, TNS1, TOGARAM1, TOP2A, TOP3B, TOR1AIP1, TPD52L2, TPI1, TPM1, TPPP, TPPP3, TPRN, TPT1, TPX2, TRA2A, TRA2B, TRAP1, TRIM2, TRIR, TRMO, TRMT10A, TRMT10B, TRMT10C, TRMT2A, TRMU, TRNAU1AP, TRNT1, TRUB1, TRUB2, TSEN15, TSEN2, TSEN34, TSEN54, TSFM, TSLIG3A, TSLIG3B, TSN, TSNAX, TSR1, TST, TTC3, TUBA1B, TUBA1C, TUBA3D, TUBB, TUBB4B, TUBG1, TUFM, TUT1, TWF1, TWF2, TXLNA, TXN, TXNL1, TYMS, TYW5, U2AF1, U2AF1L4, U2AF2, U2SURP, UBAP2, UBAP2L, UBE2D1, UBL4A, UBXN8, UHMK1, UMPS, UNC45B, UNC50, UNK, UNKL, UPF2, UPF3A, UPF3B, UQCRC1, UQCRC2, URB1, URB2, USB1, USO1, USP10, USP14, USP24, USP36, USP42, USP5, USP54, USP9X, UTP11, UTP14A, UTP15, UTP18, UTP20, UTP23, UTP25, UTP4, UTP6, VAPA, VAPB, VARS1, VCL, VCP, VIM, VIRMA, VMA22, VPS11, VPS35, VPS4B, VPS52, VWA5A, WAPL, WASHC5, WBP11, WDR1, WDR3, WDR36, WDR46, WDR74, WDR75, WDR83, WRAP53, XAB2, XPNPEP3, XPO1, XPO5, XPOT, XRN1, XTBD1, YARS1, YARS2, YBEY, YES1, YME1L1, YRDC, YTHDC1, YTHDF1, YTHDF2, YTHDF3, ZC3H11D
